Paper: PMC11968211
Gene lists read by software from the paper's tables and supplementary files (Rummagene). Names were converted to human gene symbols, whatever the organism studied; row order is not kept.

Column: v1.xml-Table_1-Gene
Genes (7): CALM2 CALM1 RYR2 TRDN CASQ2 CALM3 TECRL
